Paper: PMC9132095
Gene lists read by software from the paper's tables and supplementary files (Rummagene). Names were converted to human gene symbols, whatever the organism studied; row order is not kept.

Column: Table_1.xlsx-Sheet1-gene_name
Caption: were significantly positively correlated with AC099850.3 expression based on TCGA-LUAD data (Figures 5A–D and **Supplementary Table 1**)  Click here for additional data file
Genes (179): ABCE1 ACLY AGMAT ARMC10 ARPC1B ATP5MF AUNIP AURKB BCL7B BIRC5 BLM BRCA1 BRIP1 BUB3 C4orf46 CCL7 CCM2 CCNB2 CCZ1 CDC123 CDCA2 CDCA5 CENPA CENPI CENPO CEP55 CHAF1A CKAP2 CKAP2L CTAG1A CTAG1B CTAG2 CUL2 CYP11A1 DAZAP1 DBF4 DCBLD1 DEPDC1B DLG5 DNAJC2 DNAJC9 DNMT1 ECHS1 ECT2 EIF5A EIF5B ELOVL6 ENTREP3 ESCO2 ESPL1 FAM81A FANCG FANCI FOXM1 GAS2L3 GCN1 GINS1 GLRX3 GPR63 GPRIN1 GTF2IRD1 H2AC11 H2AC12 H2AC14 H2AC15 H2AC4 H2AC7 H2BC11 H2BC14 H2BC26 H2BC3 H2BC5 H3-7 H3C1 H3C13 H3C3 H3C8 H4C12 H4C13 H4C14 H4C15 H4C16 H4C2 H4C6 H4C9 HASPIN HAUS6 HCFC1 HEBP2 HJURP HMBS HMGA2 HMMR HROB HSPB1 IRAK1 KHSRP KIF14 KIF15 KIF18B KIF20B KIF23 KIF4A KNL1 LARS2 LMNB2 LYPD6 MCM10 MCM3 MCM5 MCM7 MELK MFSD12 MKI67 MRPL51 MRPS30 MSH6 MTFR2 NCAPD2 NCAPD3 NCAPG2 NEK2 NUF2 NUP155 NUP43 OR6A2 ORC1 OXCT1 PACSIN1 PBK PCDH8 PHB2 PIF1 PIMREG PLK4 PLOD3 POLQ POP7 PRC1 PRR11 PUS7 RAD51 RAD51AP1 RAD54L RAN RANBP1 RPL22L1 RPL36A SACK1D SEMA3A SF3B6 SGO1 SGO2 SIGMAR1 SKA1 SKP2 SLC25A13 SNRPB SPATA31F3 SPC24 SRRT SUV39H1 SUV39H2 TAF6 TBC1D31 TCF3 TICRR TMA16 TRIP13 TRMT1 TTK UHRF1 UROS USP5 WDR76 ZNF367 ZNF695 ZNHIT1 ZYG11A
